Paper: PMC7661748 (part 1 of 4)
Gene lists read by software from the paper's tables and supplementary files (Rummagene). Names were converted to human gene symbols, whatever the organism studied; row order is not kept.

Column: Table_1.XLSX-Deletions-Unnamed_1
Caption: located within the amplified regions. whereas the deleted regions contained most of these genes (**Supplementary Tables S1**)  Click here for additional data file
Genes (337): A4GALT ACO2 ADORA2A ADSL ALG12 ANKRD54 AP1B1 APOBEC3A APOBEC3B APOBEC3C APOBEC3D APOBEC3F APOBEC3G APOBEC3H APOL1 APOL2 APOL3 APOL4 APOL5 APOL6 ARFGAP3 ARHGAP8 ASCC2 ASPHD2 ATF4 ATP5MGL ATXN10 BAIAP2L2 BCR BIK BPIFC BRD1 C1QTNF6 C22orf15 C22orf23 C22orf31 C22orf42 CABIN1 CABP7 CACNA1I CACNG2 CARD10 CASTOR1 CBX6 CBX7 CBY1 CCDC116 CCDC117 CCDC134 CCDC157 CDC42EP1 CDPF1 CELSR1 CENPM CERK CHADL CHCHD10 CHEK2 CIMIP4 CRELD2 CRYBA4 CRYBB1 CRYBB2 CRYBB3 CSDC2 CSF2RB CSNK1E CYB5R3 CYP2D6 CYP2D7 CYTH4 DDT DDTL DDX17 DEPDC5 DERL3 DESI1 DMC1 DNAJB7 DNAL4 DRG1 DRICH1 DUSP18 EFCAB6 EIF3D EIF3L EIF4ENIF1 ELFN2 EMID1 ENTHD1 EP300 EWSR1 FBLN1 FBXO7 FOXRED2 GAL3ST1 GALR3 GAS2L1 GCAT GGA1 GGT1 GGT5 GGTLC2 GNAZ GRAMD4 GRAP2 GRK3 GSTT1 GSTT2 GSTT2B GSTT4 GTPBP1 GTSE1 GUCD1 H1-0 HDAC10 HIC2 HMGXB4 HMOX1 HORMAD2 HPS4 HSCB IFT27 IGLL1 IGLL5 IL17REL IL2RB INPP5J ISX JOSD1 KCNJ4 KCTD17 KDELR3 KIAA0930 KIAA1671 KREMEN1 L3MBTL2 LARGE1 LGALS1 LGALS2 LHFPL7 LIF LIMK2 LOC391322 LRRC75B MAFF MAPK1 MAPK11 MAPK12 MB MCAT MCHR1 MCM5 MEI1 MFNG MGAT3 MICALL1 MIEF1 MIF MLC1 MMP11 MN1 MORC2 MOV10L1 MPPED1 MPST MRTFA MTFP1 MTMR3 MYH9 MYO18B NAGA NCF4 NDUFA6 NEFH NF2 NFAM1 NIPSNAP1 NOL12 NPTXR NUP50 OSBP2 OSM PACSIN2 PANX2 PARVB PARVG PATZ1 PDGFB PDXP PES1 PHETA2 PHF21B PHF5A PICK1 PIK3IP1 PIM3 PISD PITPNB PIWIL3 PKDREJ PLA2G3 PLA2G6 PMM1 PNPLA3 PNPLA5 POLDIP3 POLR2F POLR3H PPARA PPIL2 PPM1F PRAME PRR14L PRR5 PRR5-ARHGAP8 PVALB RAB36 RAC2 RANGAP1 RASD2 RASL10A RBFOX2 RBX1 RFPL1 RFPL2 RFPL3 RGL4 RHBDD3 RIBC2 RIMBP3B RIMBP3C RNF185 RNF215 RPL3 RPS19BP1 RRP7A RSPH14 RTCB RTL6 SACK1F SAMM50 SCUBE1 SDF2L1 SEC14L2 SEC14L3 SEC14L4 SEC14L6 SELENOM SELENOO SERHL2 SEZ6L SF3A1 SFI1 SGSM1 SGSM3 SH3BP1 SHISA8 SHISAL1 SIRAL2 SLC16A8 SLC25A17 SLC2A11 SLC35E4 SLC5A1 SLC5A4 SMARCB1 SMC1B SMDT1 SMIM45 SMTN SNRPD3 SNU13 SOX10 SPECC1L SREBF2 SRRD SSTR3 ST13 SULT4A1 SUN2 SUSD2 SYN3 SYNGR1 TAB1 TAFA5 TBC1D10A TBC1D22A TCF20 TCN2 TEF TFIP11 THOC5 TIMP3 TMEM184B TMEM191C TMPRSS6 TNFRSF13C TNRC6B TOB2 TOM1 TOMM22 TOP3B TPST2 TRABD TRIOBP TRMU TSPO TST TTC28 TTC38 TTLL1 TTLL12 TUBGCP6 TUG1 TXN2 UBE2L3 UPB1 UPK3A UQCR10 VPREB1 VPREB3 WBP2NL WNT7B XBP1 XPNPEP3 XRCC6 YDJC YPEL1 YWHAH ZBED4 ZC3H7B ZMAT5 ZNF280A ZNF280B ZNF70 ZNRF3

Column: Table_1.XLSX-Deletions-Unnamed_3
Caption: located within the amplified regions. whereas the deleted regions contained most of these genes (**Supplementary Tables S1**)  Click here for additional data file
Genes (9): EXD1 INO80 ITPKA LTK NDUFAF1 NUSAP1 OIP5 RPAP1 RTF1

Column: Table_1.XLSX-Deletions-Unnamed_7
Caption: located within the amplified regions. whereas the deleted regions contained most of these genes (**Supplementary Tables S1**)  Click here for additional data file
Genes (9): ADGRE3 CLEC17A DDX39A DNAJB1 GIPC1 NDUFB7 PKN1 PTGER1 TECR

Column: Table_1.XLSX-Deletions-Unnamed_10
Caption: located within the amplified regions. whereas the deleted regions contained most of these genes (**Supplementary Tables S1**)  Click here for additional data file
Genes (93): ABHD11 ASL AUTS2 BAZ1B BCL7B BUD23 CALN1 CASTOR2 CCL24 CCL26 CCT6A CHCHD2 CLDN3 CLDN4 CLIP2 CRCP DNAJC30 DTX2 EGFR EIF4H ELN ERV3-1 FKBP6 FZD9 GALNT17 GTF2I GTF2IRD1 GTF2IRD2 GTF2IRD2B GUSB HIP1 HSPB1 KCTD7 LANCL2 LAT2 LIMK1 MDH2 METTL27 MLXIPL MRPS17 NCF1 NIPSNAP2 NSUN5 PHKG1 POM121 POM121C POM121L12 POMZP3 POR PSPH RABGEF1 RCC1L RFC2 RHBDD2 SBDS SEC61G SPDYE5 SPDYE8 SRRM3 SSC4D STX1A STYXL1 SUMF2 TBL2 TMEM120A TMEM248 TMEM270 TPST1 TRIM50 TRIM73 TRIM74 TYW1 TYW1B UPK3B VKORC1L1 VOPP1 VPS37D VSTM2A YWHAG ZNF107 ZNF117 ZNF138 ZNF273 ZNF479 ZNF679 ZNF680 ZNF713 ZNF716 ZNF727 ZNF735 ZNF736 ZNF92 ZP3

Column: Table_1.XLSX-Deletions-Unnamed_11
Caption: located within the amplified regions. whereas the deleted regions contained most of these genes (**Supplementary Tables S1**)  Click here for additional data file
Genes (444): ABCA13 ABCB1 ABCB4 ABCB5 ABHD11 ACTB ADAM22 ADCY1 ADCYAP1R1 AEBP1 AGMO AGR2 AGR3 AHR AIMP2 AKAP9 AMPH ANKIB1 ANKMY2 ANLN AOAH AP4M1 AP5Z1 AQP1 ARL4A ARPC1A ARPC1B ASB4 ASL ASNS ATP5MF ATP5MF-PTCD1 AUTS2 AVL9 AZGP1 BAIAP2L1 BAZ1B BBS9 BCL7B BET1 BHLHA15 BLVRA BMPER BRI3 BUD23 BUD31 BZW2 C1GALT1 C7orf25 C7orf57 CACNA2D1 CALCR CALN1 CAMK2B CASD1 CASTOR2 CBX3 CCDC126 CCDC146 CCL24 CCL26 CCM2 CCT6A CCZ1 CCZ1B CD36 CDC14C CDCA7L CDK13 CDK14 CDK6 CFAP69 CHCHD2 CHN2 CLDN12 CLDN3 CLDN4 CLIP2 CNPY4 COA1 COBL COL1A2 COL28A1 COPS6 COXFA4 CPSF4 CPVL CRCP CREB5 CRHR2 CROT CRPPA CYCS CYP3A4 CYP3A43 CYP3A5 CYP3A7 CYP3A7-CYP3A51P CYP51A1 CYTH3 DAGLB DBF4 DBNL DDC DDX56 DGKB DLX5 DLX6 DMTF1 DNAH11 DNAJC30 DPY19L1 DTX2 DYNC1I1 EEPD1 EGFR EIF2AK1 EIF4H ELAPOR2 ELMO1 ELN EPDR1 ERV3-1 ETV1 EVX1 FAM133B FAM221A FASTKD4 FBXL18 FERD3L FGL2 FIGNL1 FKBP14 FKBP6 FKBP9 FOXK1 FSCN1 FZD1 FZD9 GAL3ST4 GALNT17 GATAD1 GCK GGCT GHRHR GJC3 GLCCI1 GLI3 GNAI1 GNAT3 GNG11 GNGT1 GPC2 GPNMB GPR141 GRB10 GRID2IP GRM3 GSAP GSDME GTF2I GTF2IRD1 GTF2IRD2 GTF2IRD2B GTPBP10 GUSB H2AZ2 HDAC9 HECW1 HEPACAM2 HERPUD2 HGF HIBADH HIP1 HNRNPA2B1 HOXA1 HOXA10 HOXA11 HOXA13 HOXA2 HOXA3 HOXA4 HOXA5 HOXA6 HOXA7 HOXA9 HSPB1 HUS1 HYCC1 ICA1 IGF2BP3 IGFBP1 IGFBP3 IKZF1 IL6 INHBA INMT INTS15 ITGB8 ITPRID1 JAZF1 KBTBD2 KCTD7 KDELR2 KLHL7 KPNA7 KRIT1 LAMTOR4 LANCL2 LAT2 LIMK1 LMTK2 LRRC72 LRRD1 LSM5 MACC1 MAGI2 MALSU1 MATCAP2 MBLAC1 MCM7 MDH2 MEOX2 METTL27 MINDY4 MIOS MLXIPL MMD2 MPLKIP MRPL32 MRPS17 MRPS24 MTERF1 MTURN MYL7 MYO1G NACAD NCF1 NEUROD6 NFE2L3 NIPSNAP2 NME8 NOD1 NPC1L1 NPSR1 NPTX2 NPVF NPY NSUN5 NT5C3A NUDCD3 NUP42 NXPH1 OCM OCM2 OGDH OR2AE1 OSBPL3 PAPOLB PCLO PDAP1 PDE1C PDK4 PEG10 PEX1 PGAM2 PHF14 PHKG1 PHTF2 PKD1L1 PLEKHA8 PMS2 POLD2 POLM POLR1F POM121 POM121C POM121L12 POMZP3 PON1 PON2 PON3 POR POU6F2 PPIA PPP1R17 PPP1R9A PRPS1L1 PRR15 PSMA2 PSPH PTCD1 PTPN12 PURB PVRIG RABGEF1 RAC1 RADIL RALA RAMP3 RAPGEF5 RBAK RBAK-RBAKDN RBM48 RCC1L RFC2 RHBDD2 RNF216 RP9 RPA3 RSBN1L RSPH10B RSPH10B2 RUNDC3B SAMD9 SAMD9L SBDS SCIN SCRN1 SDHAF3 SDK1 SEC61G SEMA3A SEMA3C SEMA3D SEMA3E SFRP4 SGCE SKAP2 SLC25A13 SLC25A40 SLC29A4 SMURF1 SNX10 SNX13 SOSTDC1 SP4 SP8 SPDYE1 SPDYE3 SPDYE5 SPDYE8 SPMIP4 SPMIP7 SRI SRRM3 SSC4D STAG3 STARD3NL STEAP1 STEAP1B STEAP2 STEAP4 STK17A STK31 STX1A STYXL1 SUGCT SUMF2 SUN3 TAC1 TAF6 TARP TAX1BP1 TBL2 TBX20 TECPR1 TEX47 TFPI2 THSD7A TMED4 TMEM106B TMEM120A TMEM130 TMEM196 TMEM243 TMEM248 TMEM270 TMEM60 TNRC18 TNS3 TOMM7 TPST1 TRA2A TRAPPC14 TRIL TRIM4 TRIM50 TRIM73 TRIM74 TRRAP TSPAN13 TWIST1 TYW1 TYW1B UBE2D4 UPK3B UPP1 URGCP URGCP-MRPS24 USP42 VKORC1L1 VOPP1 VPS37D VPS41 VPS50 VSTM2A VWC2 VWDE WIPF3 WIPI2 YAE1 YKT6 YWHAG ZBED8L ZDHHC4 ZKSCAN1 ZKSCAN5 ZMIZ2 ZNF107 ZNF117 ZNF12 ZNF138 ZNF273 ZNF3 ZNF394 ZNF479 ZNF655 ZNF679 ZNF680 ZNF713 ZNF716 ZNF727 ZNF735 ZNF736 ZNF789 ZNF804B ZNF853 ZNF92 ZNRF2 ZP3 ZPBP ZSCAN21 ZSCAN25

Column: Table_1.XLSX-Deletions-Unnamed_12
Caption: located within the amplified regions. whereas the deleted regions contained most of these genes (**Supplementary Tables S1**)  Click here for additional data file
Genes (62): ADCY6 AQP2 AQP5 AQP6 ARF3 ASIC1 ATF1 BCDIN3D BIN2 C1QL4 CACNB3 CCNT1 CELA1 CERS5 COX14 CSRNP2 DAZAP2 DDN DDX23 DHH DIP2B DNAJC22 DRC2 FAIM2 FAM186A FAM186B FKBP11 FMNL3 GALNT6 GPD1 HIGD1C KANSL2 KCNH3 LALBA LARP4 LETMD1 LIMA1 LMBR1L MCRS1 NCKAP5L POU6F1 PRKAG1 PRPF40B PRPH RACGAP1 RHEBL1 RND1 SLC11A2 SLC4A8 SMAGP SMARCD1 SPATS2 TFCP2 TMBIM6 TMPRSS12 TMT1A TROAP TUBA1A TUBA1B TUBA1C WNT1 WNT10B

Column: Table_1.XLSX-Deletions-Unnamed_13
Caption: located within the amplified regions. whereas the deleted regions contained most of these genes (**Supplementary Tables S1**)  Click here for additional data file
Genes (344): AAR2 ABHD16B ACOT8 ACSS2 ACTL10 ACTR5 ADA ADIG ADNP ADRM1 AHCY APCDD1L ARFGAP1 ARFGEF2 ARFRP1 ARHGAP40 ASIP ASXL1 ATP5F1E ATP9A AURKA B4GALT5 BCAS1 BCAS4 BCL2L1 BHLHE23 BIRC7 BLCAP BMP7 BPI BPIFA1 BPIFA2 BPIFA3 BPIFB1 BPIFB2 BPIFB3 BPIFB4 BPIFB6 C20orf144 C20orf173 C20orf203 C20orf204 CABLES2 CASS4 CBFA2T2 CBLN4 CCM2L CCN5 CD40 CDH22 CDH26 CDH4 CDK5RAP1 CEBPB CEP250 CHD6 CHMP4B CHRNA4 CIMIP1 CNBD2 COL20A1 COL9A3 COMMD7 COX4I2 CPNE1 CSE1L CSTF1 CTCFL CTNNBL1 CTSA CTSZ CYP24A1 DBNDD2 DDX27 DEFB115 DEFB116 DEFB118 DEFB119 DEFB121 DEFB123 DEFB124 DHX35 DIDO1 DLGAP4 DNAJC5 DNMT3B DNTTIP1 DOK5 DPM1 DSN1 DUSP15 DYNLRB1 E2F1 EDEM2 EDN3 EEF1A2 EIF2S2 EIF6 ELMO2 EMILIN3 EPB41L1 EPPIN EPPIN-WFDC6 ERGIC3 EYA2 FAM209A FAM209B FAM217B FITM2 FNDC11 FOXS1 GATA5 GCNT7 GDAP1L1 GDF5 GGT7 GHRH GID8 GMEB2 GNAS GSS GTSF1L HCK HELZ2 HM13 HNF4A HRH3 ID1 IFT52 ITCH JPH2 KCNB1 KCNG1 KCNK15 KCNQ2 KCNS1 KIAA1755 KIF3B L3MBTL1 LAMA5 LBP LIME1 LKAAEAR1 LPIN3 LSM14B MAFB MANBAL MAP1LC3A MAPRE1 MATN4 MC3R MCTS2 MIMS2 MMP24 MMP9 MOCS3 MRGBP MROH8 MTCL2 MTG2 MYBL2 MYH7B MYL9 MYLK2 MYT1 NCOA3 NCOA5 NCOA6 NDRG3 NECAB3 NELFCD NEURL2 NFATC2 NFS1 NKAIN4 NNAT NOL4L NPBWR2 NPEPL1 NTSR1 OCSTAMP OGFR OPRL1 OSBPL2 OSER1 PABPC1L PARD6B PCIF1 PCK1 PCMTD2 PDRG1 PEDS1 PEDS1-UBE2V1 PFDN4 PHACTR3 PHF20 PI3 PIGT PIGU PKIG PLAGL2 PLCG1 PLTP PMEPA1 POFUT1 PPDPF PPP1R16B PPP1R3D PRELID3B PREX1 PROCR PRPF6 PSMA7 PTGIS PTK6 PTPN1 PTPRT PXMP4 R3HDML RAB22A RAB5IF RAE1 RALGAPB RALY RBBP8NL RBL1 RBM12 RBM38 RBM39 RBPJL REM1 RGS19 RIMS4 RIPOR3 RNF114 ROMO1 RPN2 RPRD1B RPS21 RTEL1 RTF2 SACK1C SACK1D SALL4 SAMD10 SAMHD1 SCAND1 SDC4 SEMG1 SEMG2 SERINC3 SGK2 SLA2 SLC12A5 SLC13A3 SLC17A9 SLC2A10 SLC2A4RG SLC32A1 SLC35H1 SLC9A8 SLCO4A1 SLPI SNAI1 SNTA1 SNX21 SOX18 SPAG4 SPATA2 SPATA25 SPINT3 SPINT4 SPO11 SRC SRMS SRSF6 SS18L1 STAU1 STK4 STMN3 STX16 SULF2 SUN5 SYCP2 SYS1 TAF4 TCEA2 TCFL5 TFAP2C TGIF2 TGM2 TLDC2 TM9SF4 TNFRSF6B TNNC2 TOMM34 TOP1 TOX2 TP53INP2 TP53RK TP53TG5 TPD52L2 TPX2 TRPC4AP TSHZ2 TTI1 TTLL9 TTPAL TUBB1 UBE2C UBE2V1 UCKL1 UQCC1 VAPB VSTM2L WFDC10A WFDC10B WFDC11 WFDC12 WFDC13 WFDC2 WFDC3 WFDC5 WFDC6 WFDC8 WFDC9 XKR7 YTHDF1 YWHAB ZBP1 ZBTB46 ZFP64 ZGPAT ZHX3 ZMYND8 ZNF217 ZNF334 ZNF335 ZNF341 ZNF512B ZNF831 ZNFX1 ZSWIM1 ZSWIM3

Column: Table_1.XLSX-Deletions-Unnamed_14
Caption: located within the amplified regions. whereas the deleted regions contained most of these genes (**Supplementary Tables S1**)  Click here for additional data file
Genes (71): ABHD3 ADCYAP1 AFG3L2 AKAIN1 ANKRD12 ANKRD30B APCDD1 ARHGAP28 CEP192 CEP76 CETN1 CHMP1B CIDEA CLUL1 COLEC12 CTAGE1 DLGAP1 EMILIN2 ENOSF1 EPB41L3 ESCO1 GATA6 GNAL GREB1L IMPA2 L3MBTL4 LAMA1 LDLRAD4 LPIN2 LRRC30 MC2R MC5R METTL4 MIB1 MIMS1 MPPE1 MTCL1 MYL12A MYL12B MYOM1 NAPG NDC80 NDUFV2 PIEZO2 POTEC PPP4R1 PRELID3A PSMG2 PTPN2 PTPRM RAB12 RAB31 RALBP1 RNMT ROCK1 SEH1L SMCHD1 SNRPD1 SPIRE1 TGIF1 THOC1 TMEM200C TUBB6 TWSG1 TXNDC2 TYMS USP14 VAPA YES1 ZBTB14 ZNF519

Column: Table_1.XLSX-Deletions-Unnamed_15
Caption: located within the amplified regions. whereas the deleted regions contained most of these genes (**Supplementary Tables S1**)  Click here for additional data file
Genes (6): PRAMEF14 PRAMEF15 PRAMEF20 PRAMEF7 PRAMEF8 PRAMEF9

Column: Table_1.XLSX-Deletions-Unnamed_17
Caption: located within the amplified regions. whereas the deleted regions contained most of these genes (**Supplementary Tables S1**)  Click here for additional data file
Genes (88): ADORA2A AP1B1 ASCC2 ASPHD2 C22orf31 CABIN1 CABP7 CASTOR1 CCDC117 CCDC157 CHEK2 CRYBA4 CRYBB1 CRYBB2 CRYBB3 DEPDC5 DRG1 DUSP18 EIF4ENIF1 EMID1 EWSR1 GAL3ST1 GAS2L1 GGT1 GGT5 GRK3 GUCD1 HORMAD2 HPS4 HSCB INPP5J KIAA1671 KREMEN1 LHFPL7 LIF LIMK2 LRRC75B MN1 MORC2 MTFP1 MTMR3 MYO18B NEFH NF2 NIPSNAP1 OSBP2 OSM PATZ1 PES1 PIK3IP1 PISD PITPNB PIWIL3 PLA2G3 PRR14L RASL10A RFPL1 RHBDD3 RNF185 RNF215 SEC14L2 SEC14L3 SEC14L4 SEC14L6 SELENOM SEZ6L SF3A1 SFI1 SGSM1 SLC35E4 SMTN SNRPD3 SPECC1L SRRD SUSD2 TBC1D10A TCN2 TFIP11 THOC5 TPST2 TTC28 TUG1 UPB1 UQCR10 XBP1 YWHAH ZMAT5 ZNRF3

Column: Table_1.XLSX-Deletions-Unnamed_18
Caption: located within the amplified regions. whereas the deleted regions contained most of these genes (**Supplementary Tables S1**)  Click here for additional data file
Genes (148): ABHD14A ABHD14A-ACY1 ABHD14B ACY1 ALAS1 AMIGO3 AMT APEH ARIH2 ATRIP BAP1 BSN C3orf18 C3orf62 CACNA2D2 CAMKV CAMP CCDC12 CCDC51 CCDC71 CDC25A CDHR4 CELSR3 CISH COL7A1 CSPG5 CYB561D2 DAG1 DALRD3 DCAF1 DCP1A DHX30 DNAH1 DOCK3 DUSP7 ELP6 FBXW12 GLT8D1 GLYCTK GMPPB GNAI2 GNAT1 GNL3 GPR62 GPX1 GRM2 HEMK1 HYAL1 HYAL2 HYAL3 IFRD2 IHO1 IMPDH2 INKA1 IP6K1 IP6K2 IQCF1 IQCF2 IQCF3 IQCF5 IQCF6 ITIH1 ITIH3 ITIH4 KIF9 KLHDC8B KLHL18 LAMB2 LSMEM2 MANF MAP4 MAPKAPK3 MON1A MST1 MST1R MUSTN1 MYL3 NBEAL2 NCKIPSD NDUFAF3 NEK4 NICN1 NISCH NME6 NPRL2 NT5DC2 P4HTM PARP3 PBRM1 PCBP4 PFKFB4 PHF7 PLXNB1 POC1A PPM1M PRKAR2A PRKCD PTH1R PTPN23 QRICH1 RAD54L2 RASSF1 RBM15B RBM5 RBM6 RFT1 RHOA RNF123 RPL29 RRP9 SCAP SEMA3B SEMA3F SEMA3G SETD2 SFMBT1 SHISA5 SLC25A20 SLC26A6 SLC38A3 SMARCC1 SPCS1 SPINK8 STAB1 STIMATE STIMATE-MUSTN1 TCTA TEX264 TKT TLR9 TMA7 TMEM115 TMEM89 TNNC1 TRAIP TREX1 TUSC2 TWF2 UBA7 UCN2 UQCC5 UQCRC1 USP19 USP4 WDR6 WDR82 ZMYND10 ZNF589

Column: Table_1.XLSX-Deletions-Unnamed_20
Caption: located within the amplified regions. whereas the deleted regions contained most of these genes (**Supplementary Tables S1**)  Click here for additional data file
Genes (233): AARS1 ACD ACSF3 ADAD2 ADAMTS18 ADAT1 AGRP AP1G1 APRT ATMIN ATP2C2 ATP6V0D1 ATXN1L B3GNT9 BANP BCAR1 BCO1 BEAN1 C16orf46 C16orf86 C16orf95 CA5A CA7 CALB2 CARMIL2 CBFA2T3 CBFB CDH1 CDH11 CDH13 CDH15 CDH16 CDH3 CDH5 CDT1 CDYL2 CENPN CENPT CES2 CES3 CES4A CFDP1 CHST4 CHST5 CHST6 CHTF8 CIAO2B CIBAR2 CKLF CKLF-CMTM1 CLEC18A CLEC18B CLEC18C CLEC3A CLMB CMC2 CMIP CMTM1 CMTM2 CMTM3 CMTM4 CMTR2 CNTNAP4 COG4 COG8 COTL1 COX4I1 CRISPLD2 CTCF CTRB1 CTRB2 CTRL CTU2 CYB5B CYBA DDX19A DDX19B DDX28 DHODH DHX38 DNAAF1 DPEP2 DPEP3 DUS2 DYNC1LI2 DYNLRB2 E2F4 EDC4 ELMO3 EMC8 ENKD1 ESRP2 EXOC3L1 EXOSC6 FA2H FBXL8 FBXO31 FCSK FHOD1 FOXC2 FOXF1 FOXL1 GABARAPL2 GALNS GAN GCSH GFOD2 GINS2 GLG1 GSE1 HAS3 HP HPR HSBP1 HSD11B2 HSD17B2 HSDL1 HSF4 HYDIN IL17C IL34 IRF8 IST1 JPH3 KARS1 KCNG4 KCTD19 KIAA0513 KLHDC4 KLHL36 LCAT LDHD LRRC36 MAF MAP1LC3B MARVELD3 MATCAP1 MBTPS1 MEAK7 MLKL MLYCD MON1B MPHOSPH6 MTHFSD MTSS2 MVD NAE1 NECAB2 NFAT5 NFATC3 NIP7 NOB1 NOL3 NQO1 NRN1L NUDT7 NUTF2 OSGIN1 PABPN1L PARD6A PDF PDP2 PDPR PHAF1 PHLPP2 PIEZO1 PKD1L2 PKD1L3 PLA2G15 PLCG2 PLEKHG4 PMFBP1 PRMT7 PSKH1 PSMB10 PSMD7 RANBP10 RFWD3 RIPOR1 RNF166 RRAD SDR42E1 SF3B3 SLC12A4 SLC38A8 SLC7A5 SLC7A6 SLC7A6OS SLC9A5 SMPD3 SNAI3 SNTB2 ST3GAL2 SYCE1L TAF1C TANGO6 TAT TERB1 TERF2 TERF2IP THAP11 TK2 TMED6 TMEM170A TMEM208 TMEM231 TPPP3 TRADD TRAPPC2L TSNAXIP1 TXNL4B USP10 UTP4 VAC14 VAT1L VPS4A WDR59 WFDC1 WWOX WWP2 ZC3H18 ZCCHC14 ZDHHC1 ZDHHC7 ZFHX3 ZFP1 ZFP90 ZFPM1 ZNF19 ZNF23 ZNF469 ZNF821 ZNRF1

Column: Table_1.XLSX-Deletions-Unnamed_21
Caption: located within the amplified regions. whereas the deleted regions contained most of these genes (**Supplementary Tables S1**)  Click here for additional data file
Genes (1053): ABHD8 ACER1 ACP4 ACP5 ACP7 ACSBG2 ACTL9 ACTMAP ACTN4 ADAMTS10 ADGRE1 ADGRE2 ADGRE3 ADGRL1 ADM5 AKAP8 AKAP8L AKT1S1 AKT2 ALDH16A1 ALKBH6 ALKBH7 ANGPTL4 ANGPTL6 ANGPTL8 ANKLE1 ANKRD27 ANO8 AP1M1 AP1M2 AP2A1 AP2S1 APLP1 APOC1 APOC2 APOC4 APOE ARHGAP33 ARHGAP35 ARHGEF1 ARHGEF18 ARMC6 ARRDC2 ARRDC5 ASF1B ASPDH ATF5 ATG4D ATP13A1 ATP1A3 ATP4A AXL B3GNT3 B3GNT8 B9D2 BABAM1 BAX BBC3 BCAM BCAT2 BCKDHA BCL2L12 BCL3 BEST2 BICRA BLOC1S3 BLVRB BORCS8 BORCS8-MEF2B BRD4 BRME1 BSPH1 BST2 C19orf12 C19orf33 C19orf38 C19orf44 C19orf47 C19orf53 C19orf73 C19orf81 C3 C5AR1 C5AR2 CA11 CABP5 CACNA1A CACNG6 CACNG7 CACNG8 CADM4 CALM3 CALR CALR3 CAMSAP3 CAPN12 CAPNS1 CAPS CARD8 CARM1 CASP14 CATSPERD CATSPERG CBLC CC2D1A CCDC124 CCDC159 CCDC61 CCDC8 CCDC9 CCDC97 CCL25 CCNE1 CCNP CD177 CD209 CD22 CD320 CD33 CD37 CD70 CD79A CDC37 CDKN2D CEACAM1 CEACAM16 CEACAM18 CEACAM19 CEACAM20 CEACAM21 CEACAM3 CEACAM4 CEACAM5 CEACAM6 CEACAM7 CEACAM8 CEBPA CEBPG CEP89 CERS1 CERS4 CGB1 CGB2 CGB5 CGB7 CGB8 CHAF1A CHERP CHST8 CIB3 CIC CILP2 CKM CLASRP CLC CLDND2 CLEC11A CLEC17A CLEC4G CLEC4M CLIP3 CLPP CLPTM1 CNFN CNN1 COL5A3 COLGALT1 COMP COPE COQ8B COX6B1 COX7A1 CPAMD8 CPT1C CRB3 CRLF1 CRTC1 CRX CTU1 CTXN1 CXCL17 CYP2A13 CYP2A6 CYP2A7 CYP2B6 CYP2F1 CYP2S1 CYP4F11 CYP4F12 CYP4F2 CYP4F22 CYP4F3 CYP4F8 CYTH2 DACT3 DAND5 DBP DCAF15 DDA1 DDX39A DDX49 DEDD2 DENND1C DHDH DHPS DHX34 DKKL1 DLL3 DMAC2 DMKN DMPK DMRTC2 DMWD DNAJB1 DNASE2 DNM2 DNMT1 DOCK6 DPF1 DPP9 DPRX DPY19L3 DUS3L DYRK1B ECH1 ECSIT EGLN2 EHD2 EID2 EID2B EIF3G EIF3K ELAVL1 ELAVL3 ELL ELOF1 ELSPBP1 EMC10 EML2 EMP3 EPHX3 EPOR EPS15L1 ERCC1 ERCC2 ERF ERICH4 ERVV-1 ERVV-2 ETFB ETHE1 ETV2 EVI5L EXOC3L2 EXOSC5 F2RL3 FAAP24 FAM187B FAM32A FARSA FBL FBN3 FBXL12 FBXO17 FBXO27 FBXO46 FBXW9 FCER2 FCGBP FCGRT FCHO1 FDX2 FEM1A FFAR1 FFAR2 FFAR3 FGF21 FKBP8 FKRP FLT3LG FOSB FOXA3 FPR1 FPR2 FPR3 FSD1 FTL FUT1 FUT2 FUT3 FUT5 FUT6 FUZ FXYD1 FXYD3 FXYD5 FXYD7 GADD45GIP1 GAPDHS GARIN5A GARRE1 GATAD2A GCDH GDF1 GDF15 GEMIN7 GET3 GGN GIPC1 GIPR GMFG GMIP GNG8 GPATCH1 GPI GPR108 GPR32 GPR4 GRAMD1A GRIK5 GRIN2D GRWD1 GSK3A GTF2F1 GTPBP3 GYS1 HACL2 HAMP HAPLN4 HAS1 HAUS5 HAUS8 HCST HDGFL2 HIF3A HIPK4 HNRNPL HNRNPM HNRNPUL1 HOMER3 HOOK2 HPN HRC HSD11B1L HSD17B14 HSH2D HSPB6 ICAM1 ICAM3 ICAM4 ICAM5 IER2 IFI30 IFNL1 IFNL2 IFNL3 IGFL1 IGFL2 IGFL3 IGFL4 IGFLR1 IGLON5 IGSF23 IL12RB1 IL27RA IL4I1 ILF3 INAFM1 INSL3 INSR IQCN IRF2BP1 IRF3 IRGC IRGQ ISYNA1 ITPKC IZUMO1 IZUMO2 JAK3 JOSD2 JUNB JUND KANK2 KANK3 KASH5 KCNA7 KCNC3 KCNJ14 KCNK6 KCNN1 KCNN4 KCTD15 KDELR1 KDM4B KEAP1 KHSRP KIRREL2 KLC3 KLF1 KLF2 KLHL26 KLK1 KLK10 KLK11 KLK12 KLK13 KLK14 KLK15 KLK2 KLK3 KLK4 KLK5 KLK6 KLK7 KLK8 KLK9 KPTN KRI1 KRTDAP KXD1 LDLR LEUTX LGALS13 LGALS14 LGALS16 LGALS4 LGALS7 LGALS7B LGI4 LHB LIG1 LIM2 LIN37 LIN7B LIPE LMTK3 LONP1 LPAR2 LRFN1 LRFN3 LRG1 LRP3 LRRC25 LRRC4B LRRC8E LSM14A LSM4 LSR LTBP4 LYL1 LYPD3 LYPD4 LYPD5 MAG MAMSTR MAN2B1 MAP1S MAP2K7 MAP3K10 MAP4K1 MARK4 MAST1 MAST3 MAU2 MBD3L1 MBD3L2 MBD3L3 MBD3L4 MBD3L5 MCEMP1 MCOLN1 MED25 MED26 MED29 MEF2B MEGF8 MEIS3 MIA MICOS13 MLLT1 MPND MPV17L2 MRI1 MRPL34 MRPL4 MRPS12 MUC16 MVB12A MYADM MYBPC2 MYDGF MYH14 MYO1F MYO9B MYPOP NACC1 NANOS2 NANOS3 NAPA NAPSA NCAN NCCRP1 NDUFA11 NDUFA13 NDUFA7 NDUFB7 NECTIN2 NFIX NFKBIB NFKBID NIBAN3 NKG7 NKPD1 NLRP12 NOP53 NOSIP NOTCH3 NOVA2 NPAS1 NPHS1 NR1H2 NR2C2AP NR2F6 NRTN NTF4 NTN5 NUCB1 NUDT19 NUMBL NUP62 NWD1 NXNL1 OCEL1 ODAD1 ODAD3 OLFM2 OPA3 OR10H1 OR10H2 OR10H3 OR10H4 OR10H5 OR1I1 OR1M1 OR2Z1 OR7A10 OR7A17 OR7A5 OR7C1 OR7C2 OR7D2 OR7D4 OR7E24 OR7G1 OR7G2 OR7G3 P2RY11 PAF1 PAFAH1B3 PAK4 PALM3 PBX4 PCP2 PDCD2L PDCD5 PDE4A PDE4C PEPD PET100 PEX11G PGLS PGLYRP1 PGLYRP2 PGPEP1 PHLDB3 PIH1D1 PIK3R2 PIN1 PKN1 PLA2G4C PLAUR PLD3 PLEKHA4 PLEKHF1 PLEKHG2 PLIN3 PLIN4 PLIN5 PLPPR2 PLVAP PNKP PNMA8A PNMA8B PNPLA6 PODNL1 POLD1 POLR1G POLR2I POP4 POU2F2 PPAN PPAN-P2RY11 PPFIA3 PPM1N PPP1R13L PPP1R14A PPP1R15A PPP1R37 PPP2R1A PPP5C PRAM1 PRDX2 PRKACA PRKCG PRKCSH PRKD2 PRMT1 PRODH2 PROSER3 PRR12 PRR19 PRR22 PRRG2 PRX PSENEN PSG1 PSG11 PSG2 PSG3 PSG4 PSG5 PSG6 PSG7 PSG8 PSG9 PSMC4 PSMD8 PSPN PTGER1 PTGIR PTH2 PTOV1 PTPRS PVR QPCTL QTRT1 RAB11B RAB3A RAB3D RAB4B RAB8A RABAC1 RAD23A RANBP3 RASAL3 RASGRP4 RASIP1 RAVER1 RBM42 RCN3 RDH8 RELB RETN REX1BD RFX1 RFX2 RFXANK RGL3 RGS9BP RHPN2 RINL RLN3 RNASEH2A RPL13A RPL18 RPL18A RPL36 RPS11 RPS16 RPS19 RPS28 RPSA2 RRAS RSPH6A RTBDN RTN2 RUVBL2 RYR1 S1PR2 S1PR5 SACK1E SAE1 SAFB SAFB2 SAMD1 SAMD4B SARS2 SAXO5 SBSN SCAF1 SCGB2B2 SCN1B SDHAF1 SELENOV SELENOW SEMA6B SERTAD1 SERTAD3 SH2D3A SH3GL1 SHANK1 SHD SHFL SHKBP1 SIGLEC10 SIGLEC11 SIGLEC12 SIGLEC14 SIGLEC16 SIGLEC5 SIGLEC6 SIGLEC7 SIGLEC8 SIGLEC9 SIGLECL1 SIN3B SIPA1L3 SIRT2 SIX5 SLC17A7 SLC1A5 SLC1A6 SLC25A23 SLC25A41 SLC25A42 SLC27A1 SLC35E1 SLC44A2 SLC5A5 SLC6A16 SLC7A10 SLC7A9 SLC8A2 SMARCA4 SMG9 SMIM7 SNAPC2 SNRNP70 SNRPA SNRPD2 SPACA4 SPACA6 SPC24 SPHK2 SPIB SPINT2 SPRED3 SPTBN4 SRRM5 SSBP4 STAP2 STRN4 STX10 STXBP2 SUGP1 SUGP2 SULT2A1 SULT2B1 SUPT5H SWSAP1 SYCE2 SYCN SYDE1 SYMPK SYNE4 SYNGR4 SYT3 TBC1D17 TBCB TDRD12 TEAD2 TECR TEKTL1 TEX101 TGFB1 THAP8 TICAM1 TIMM29 TIMM44 TIMM50 TINCR TIPE1 TM6SF2 TMED1 TMEM143 TMEM145 TMEM147 TMEM160 TMEM161A TMEM205 TMEM221 TMEM38A TMEM59L TMEM91 TMIGD2 TNFSF14 TNFSF9 TNPO2 TOMM40 TPM4 TPRX1 TRAPPC5 TRAPPC6A TRIP10 TRIR TRMT1 TRPM4 TSHZ3 TSKS TSLIG3C TSPAN16 TSSK6 TTC9B TUBB4A TULP2 TYK2 TYROBP U2AF1L4 UBA2 UBA52 UBL5 UBXN6 UHRF1 UNC13A UPF1 UPK1A UQCRFS1 URI1 USE1 USF2 USHBP1 VASP VAV1 VMAC VN1R2 VN1R4 VRK3 VSIG10L VSTM1 VSTM2B WDR62 WDR83 WDR83OS WDR87 WDR88 WIZ WTIP XAB2 XRCC1 YIF1B YIPF2 YJEFN3 YJU2 YJU2B ZBTB32 ZC3H4 ZFP14 ZFP30 ZFP36 ZFP82 ZGLP1 ZNF100 ZNF101 ZNF112 ZNF114 ZNF121 ZNF136 ZNF14 ZNF146 ZNF155 ZNF160 ZNF175 ZNF177 ZNF180 ZNF181 ZNF20 ZNF208 ZNF221 ZNF222 ZNF223 ZNF224 ZNF225 ZNF226 ZNF227 ZNF229 ZNF230 ZNF233 ZNF234 ZNF235 ZNF253 ZNF254 ZNF257 ZNF260 ZNF266 ZNF28 ZNF283 ZNF284 ZNF285 ZNF296 ZNF30 ZNF302 ZNF317 ZNF320 ZNF331 ZNF333 ZNF345 ZNF347 ZNF350 ZNF358 ZNF382 ZNF383 ZNF404 ZNF414 ZNF415 ZNF420 ZNF426 ZNF428 ZNF429 ZNF43 ZNF430 ZNF431 ZNF432 ZNF433 ZNF439 ZNF44 ZNF440 ZNF441 ZNF442 ZNF443 ZNF45 ZNF461 ZNF468 ZNF473 ZNF480 ZNF486 ZNF490 ZNF491 ZNF492 ZNF493 ZNF506 ZNF507 ZNF525 ZNF526 ZNF527 ZNF528 ZNF529 ZNF534 ZNF536 ZNF540 ZNF541 ZNF546 ZNF557 ZNF558 ZNF559 ZNF559-ZNF177 ZNF560 ZNF561 ZNF562 ZNF563 ZNF564 ZNF565 ZNF566 ZNF567 ZNF568 ZNF569 ZNF570 ZNF571 ZNF573 ZNF574 ZNF575 ZNF576 ZNF577 ZNF578 ZNF585A ZNF585B ZNF599 ZNF600 ZNF607 ZNF610 ZNF611 ZNF613 ZNF614 ZNF615 ZNF616 ZNF625 ZNF626 ZNF627 ZNF649 ZNF653 ZNF665 ZNF675 ZNF676 ZNF677 ZNF681 ZNF682 ZNF69 ZNF699 ZNF700 ZNF701 ZNF708 ZNF709 ZNF714 ZNF724 ZNF726 ZNF729 ZNF737 ZNF738 ZNF761 ZNF763 ZNF765 ZNF766 ZNF780A ZNF780B ZNF790 ZNF791 ZNF792 ZNF793 ZNF799 ZNF808 ZNF813 ZNF816 ZNF816-ZNF321P ZNF823 ZNF829 ZNF83 ZNF836 ZNF841 ZNF844 ZNF845 ZNF846 ZNF85 ZNF850 ZNF875 ZNF878 ZNF880 ZNF90 ZNF91 ZNF93 ZNF98 ZNF99 ZNRF4 ZSWIM4

Column: Table_1.XLSX-Deletions-Unnamed_22
Caption: located within the amplified regions. whereas the deleted regions contained most of these genes (**Supplementary Tables S1**)  Click here for additional data file
Genes (202): ACP7 ACTMAP ACTN4 AKT2 ALKBH6 ANKRD27 APLP1 ARHGAP33 ATP4A BLVRB C19orf33 C19orf47 CAPN12 CAPNS1 CATSPERG CCNP CD22 CEBPA CEBPG CEP89 CHST8 CLC CLIP3 COQ8B COX6B1 COX7A1 CYP2A6 CYP2A7 CYP2B6 DLL3 DMKN DPF1 DYRK1B ECH1 EGLN2 EID2 EID2B EIF3K ETV2 FAAP24 FAM187B FBL FBXO17 FBXO27 FCGBP FFAR1 FFAR2 FFAR3 FXYD1 FXYD3 FXYD5 FXYD7 GAPDHS GARRE1 GGN GMFG GPATCH1 GPI GRAMD1A HAMP HAUS5 HCST HIPK4 HNRNPL HPN HSPB6 IFNL1 IFNL2 IFNL3 IGFLR1 ITPKC KCNK6 KCTD15 KIRREL2 KRTDAP LEUTX LGALS13 LGALS14 LGALS16 LGALS4 LGALS7 LGALS7B LGI4 LIN37 LRFN1 LRFN3 LRP3 LSM14A LSR LTBP4 MAG MAP3K10 MAP4K1 MED29 MIA MRPS12 NCCRP1 NFKBIB NFKBID NPHS1 NUDT19 NUMBL PAF1 PAK4 PDCD2L PDCD5 PEPD PLD3 PLEKHG2 POLR2I PPP1R14A PRODH2 PROSER3 PRX PSENEN PSMC4 PSMD8 RAB4B RASGRP4 RBM42 RGS9BP RHPN2 RINL RPS16 RYR1 SAMD4B SARS2 SBSN SCGB2B2 SCN1B SDHAF1 SELENOV SERTAD1 SERTAD3 SHKBP1 SIPA1L3 SIRT2 SLC7A10 SLC7A9 SNRPA SPINT2 SPRED3 SPTBN4 SUPT5H SYCN SYNE4 TBCB TDRD12 THAP8 TIMM50 TMEM147 TSLIG3C TTC9B TYROBP U2AF1L4 UBA2 UPK1A USF2 WDR62 WDR87 WDR88 WTIP YIF1B ZBTB32 ZFP14 ZFP30 ZFP36 ZFP82 ZNF146 ZNF181 ZNF260 ZNF30 ZNF302 ZNF345 ZNF382 ZNF383 ZNF420 ZNF461 ZNF527 ZNF529 ZNF540 ZNF546 ZNF565 ZNF566 ZNF567 ZNF568 ZNF569 ZNF570 ZNF571 ZNF573 ZNF585A ZNF585B ZNF599 ZNF607 ZNF780A ZNF780B ZNF790 ZNF792 ZNF793 ZNF829 ZNF850 ZNF875
